Gene lists read by software from the paper's tables and supplementary files (Rummagene). Names were converted to human gene symbols, whatever the organism studied; row order is not kept.

Genes (5): APOE, MAPT, COMT, BDNF, SNCA
Column: 41598_2021_Article_84316.nxml--Gene
Caption: of all SNPs and TaqMan assays investigated in this study are shown in Table **5**  The list of the TaqMan genotyping assays and the primers used for genotypingSNCArs894280APOErs429358COMTMAPTBDNFSLC6A3*

Paper: PMC7921412
